Paper: PMC9980341
Source: Rummagene, which extracts columns of genes from supplementary tables. Genes are given as human symbols even where the study used another organism, and not in the table's order.

Column: Table_1.xlsx-Table_S6-Table_S6_Expression_of_genes_related_to_cholesterol_metabolism_in_each_subtype
Caption: illustrated that four-subtype is an appropriate solution for osteosarcoma ( Figure 2A ; **Table S1**)  Click here for additional data file
Genes (15): ABCA1 ABCG1 ACAT1 ACAT2 CD36 CYP27A1 HMGCR HMGCS1 LDLR NPC1 NPC2 NR1H2 NR1H3 SQLE SREBF2

Column: Table_1.xlsx-Table_S8-Table_S8_Expression_levels_of_cholesterol_biosynthesis_pathway_and_related_genes_in_EGA_cohort
Caption: illustrated that four-subtype is an appropriate solution for osteosarcoma ( Figure 2A ; **Table S1**)  Click here for additional data file
Genes (24): ACAT2 ARV1 CYP51A1 DHCR24 DHCR7 EBP FDFT1 FDPS GGPS1 HMGCR HMGCS1 HSD17B7 IDI1 IDI2 LBR LSS MSMO1 MVD MVK NSDHL PMVK SC5D SQLE TM7SF2

Column: Table_1.xlsx-Table_S9-Table_S9_Candidates_yielded_by_drug_targets_screening
Caption: illustrated that four-subtype is an appropriate solution for osteosarcoma ( Figure 2A ; **Table S1**)  Click here for additional data file
Genes (23): CD36 DKK1 FOLR1 GALNT14 GRAMD1B HIPK2 LOX LPL MCAM MLC1 MT1A MT1H MUC1 PHOSPHO1 PYGM QPCT RARRES1 SLC36A2 SMOX SQLE TBXA2R TCF7L2 UST

Column: Table_1.xlsx-Table_S10-Table_S10_Feature_genes_identified_by_PermFIT
Caption: illustrated that four-subtype is an appropriate solution for osteosarcoma ( Figure 2A ; **Table S1**)  Click here for additional data file
Genes (129): ACSM2A ACVR2A ADAM32 ADAMTS17 AGT APCDD1 ARHGAP44 ATP6V0D2 ATP6V1B2 BMP4 C3 CA9 CABP1 CCKAR CCR1 CDC14A CDH10 CDH8 CHODL CIMIP2B CKMT2 CLEC4A CLIC3 COCH CPNE5 CRYGS CTCFL CTNND2 CTSK CTXN1 CXCL11 DNAH10 EGR2 EIF4EBP3 ENTPD3 FAM241A FAT3 FBL FEZ1 FMO3 FPR1 FXYD1 FYB1 FYRD1 GADD45GIP1 GAL GGTA1 GRP H2AC25 HBA2 HBB HMSD HPGD HTRA3 IL11 ILDR2 INTU IQCF3 ISG15 JAG2 KAZALD1 KCNJ12 KLHL13 KLK1 L1CAM LAIR1 LAT LIF LIPG LY86 LYZ MIA MLPH MMP20 MNDA MTSS1 MYC MYO3A NFATC1 NPW NSG1 PANX3 PCSK5 PLAC8 PLD6 PNOC POLR1E PRTG PTPRZ1 PYGM RASL11B RGS16 RGS4 RPS6KA6 RTN1 S100A3 S100A8 S100A9 SCARB1 SCT SHROOM3 SIGLEC15 SLC13A5 SLC38A11 SLC4A8 SLC8A3 SMOC2 SMOX SMPD3 SP6 SPP2 ST6GALNAC2 TCF7L2 TDRD3 TIMP4 TINAGL1 TMEM240 TMPRSS9 TMTC2 TNFRSF18 TNR TPD52 TSPAN12 UAP1 ULK2 XPNPEP2 ZC3H11D ZSWIM7 ZXDA

Column: Table_1.xlsx-Table_S15-Table_S15_The_frequency_distribution_of_13_genes_occurred_in_minλ_of_LASSO_regression_analysis
Caption: illustrated that four-subtype is an appropriate solution for osteosarcoma ( Figure 2A ; **Table S1**)  Click here for additional data file
Genes (13): ATP6V0D2 CCR1 FPR1 HTRA3 LAIR1 LIF LY86 PANX3 PTPRZ1 SIGLEC15 SLC8A3 SP6 TINAGL1
